Paper: PMC11544081
Source: Rummagene, which extracts columns of genes from supplementary tables. Genes are given as human symbols even where the study used another organism, and not in the table's order.

Column: mmc6.docx-1-Positive_associations
Genes (88): ACADM ACADS ACO2 ACSS3 ADGRB3 AKAP1 ALDH6A1 ANKEF1 AZGP1 BCKDHB BET1L BOK CALCRL CDKN2C CHODL CIDEA COL21A1 COQ8A COX4I1 COX6A1 DCXR DHRS3 DNAI4 ECHDC3 ECHS1 ECI1 ELOVL3 ESR1 FHOD1 GCDH GLYCTK GPD1L GPT GSDMB GYS1 HADH L2HGDH LDHD LGALS12 LPIN1 MOGAT1 MSRB1 MYO3A NAPRT NDUFB3 NET1 OR13C3 OR4D2 OR5B12 ORC2 ORMDL3 PC PCCA PCK2 PCYT2 PDHX PECR PEX11A PEX5L PEX6 PHB2 PHKA2 PLEKHJ1 PLIN5 PPARA PTPN3 PXMP2 PYGM RARRES2 RASL10B SCRN2 SLC19A3 SLC25A1 SLC25A6 SLC2A1 SLC2A4 SNRPN SOX6 ST3GAL6 STOX1 TF THEM6 TMEM120A TOB2 TRMT44 TTLL7 UQCR11 UTS2B

Column: mmc6.docx-1-Negative_associations
Genes (86): ABCC3 ADAMTS2 AJUBA AKR1C2 ALCAM ALOX5 ANGPTL2 ANXA2 ANXA5 ATXN7 CAPZB CARD6 CCND2 CD84 CD99 CLIC6 CMPK1 CMTM3 COL12A1 COL6A1 CPPED1 E2F3 EGFL6 ENTPD4 FAR2 FARP1 FBXO34 FMNL1 FYN GALNT13 GLIPR2 GMIP HDC HDLBP HSD11B1 IL18BP IL20RB IQGAP1 ITGB2 ITIH5 LRRC8E LRRK1 LUZP1 MAP1B MASP1 MYO5A NCF4 NDEL1 NEK6 NFKB2 NRP2 PLAC9 PLEKHO1 PLEKHO2 PMP22 PRKCB PSAP RAB31 RAB7B RAB9A RANBP3L RFFL RPS6KA3 SEC63 SERPINB8 SETBP1 SIPA1L1 SLAMF8 SLIT3 SNX9 SRPX2 STX3 SYNC TAOK3 TDP1 TGFB2 TIAM1 TMEM248 TNFAIP3 TNFAIP6 TUFT1 UBE2H VPS37C WDR91 XXYLT1 ZNF304

Column: mmc6.docx-10-Genes
Genes (12): ACACA ACTB ADIPOQ APOC1 FABP4 FASN GAPDH IRS1 LEP PPIA RPLP0 SLC2A4
